Paper: PMC6262016
Gene lists read by software from the paper's tables and supplementary files (Rummagene). Names were converted to human gene symbols, whatever the organism studied; row order is not kept.

Column: 41418_2018_100_MOESM7_ESM.docx-0-Gene_Symbol
Caption: Supplementary figure legends(DOCX 14 kb)
Genes (13): BDNF, CCN2, FOXQ1, GPER1, HSDL1, KLHL3, MERTK, OSR1, PAPPA, PTPRU, RGS4, RNF144B, SNAI2
